Paper: PMC11699776
Gene lists read by software from the paper's tables and supplementary files (Rummagene). Names were converted to human gene symbols, whatever the organism studied; row order is not kept.

Column: 12974_2024_3316_MOESM6_ESM.xlsx-Sheet1-Table_S4_Top_upstream_regulators_for_the_rich-club_subnetwork
Genes (10): MIF, APP, IL3, NFATC2, TGFBR2, IFNAR1, NFKB1, C3, STAT6, CSF1
